Source: Rummagene, which extracts columns of genes from supplementary tables. Genes are given as human symbols even where the study used another organism, and not in the table's order.

Genes (7): AGXT APOB HRG SLC25A13 SOD3 SYNM TLN2
Column: JCMM-24-285.nxml--Gene
Caption: and the prognosis of CHF patients, 441 SNPs harboured in differentially expressed genes (Table S**2**)  Association between SNPs and outcomes of heart failureAGXTSLC25A13HRGAPOBSOD3SYNMTLN2

Paper: PMC6933418
